Source: Rummagene, which extracts columns of genes from supplementary tables. Genes are given as human symbols even where the study used another organism, and not in the table's order.

Genes (49): CES1 HRH2 CALY GABRG1 SLC9A1 ADRA2C KCNJ11 SLC6A1 GABRD GABRA1 PTGER3 GABRB3 PTGS1 GABRA4 GABRR2 ADRA1A HTR7 HTR1A GNG2 ADRA2A CXCR1 HTR2B ADRA1B CHRM5 HTR1D SLC6A3 PIK3R1 GABRR1 HTR1B PTGS2 ADORA2A GABRG2 HTR2A GABRG3 DRD4 CHRM3 ADRA2B ADRA1D ADRB1 GABRB1 DRD3 CHRM4 CHRNA1 PTGER1 GLRA2 CHRNB4 CHRM1 GABRA3 GABRB2
Column: Table_1.docx-0-Gene_Name
Caption: Based on the list of top 150 novel drug-target interactions (**Supplementary Table 1**)  Click here for additional data file

Paper: PMC8575119
